Source: Rummagene, which extracts columns of genes from supplementary tables. Genes are given as human symbols even where the study used another organism, and not in the table's order.

Genes (77): IL10RB, CCL2, PLD4, OAS1, MMP19, CP, CYBB, SOCS3, CCR5, SERPINE1, BCL2A1, CARD11, CAMK2A, MSR1, AGER, A2M, BDNF, RAC2, BIRC3, FAS, CDK1, IRF8, IFIT3, BAK1, GRIA4, BCL3, ADCY7, FN1, EGR1, NGFR, CXCL13, BID, BLNK, ANGPT2, CXCL10, HSPB1, SPP1, PSMB8, PIK3R5, IGF1R, NCF1, ATF3, CCL4, C3, C5AR1, FGFR2, FOS, CD44, CASP7, RHOH, TGFB1, CASP4, TIMP1, IL1R2, KCNN4, LGALS3, CASP8, MAP4K1, CD4, PARP9, ARHGDIB, VAV1, LYN, CD40, IL18, TLR2, JAK2, TLR4, CDKN1A, ITGB2, FCGR2B, TUBB6, CD86, GRIN1, C2, MMP9, IL1B
Column: pone.0214741.s011.xlsx-Complete_List-S1_Table_List_of_84_genes_selected_for_a_custom_PCR_array
Caption: complete list of PCR array genes with their annotations are provided in Supporting Information **S1 Table**  List of 84 genes selected for a custom PCR array.(XLSX)  Click here for additional data file

Genes (23): LIF, PER1, CD8B, UROS, CDKN1B, CFTR, SPTB, NDST3, RIF1, IL10RA, ASMT, FOS, CKS2, AK9, BDH1, SELPLG, USP33, HLCS, EIF4A1, FST, PTK2, EGR1, TPTE2
Column: pone.0214741.s006.xlsx-1_yr-Unnamed_3
Caption: each respective post-injury interval are listed in Supporting Information S1 File for hippocampus and **S2 File**  TBI-associated genes (absolute fold-change >1.4, p< 0.05, TBI vs sham control) in all significant canonical pathways in cortex.All time points are shown in separate tabs.(XLSX)  Click here for additional data file

Paper: PMC6447179
